Source: Rummagene, which extracts columns of genes from supplementary tables. Genes are given as human symbols even where the study used another organism, and not in the table's order.

Genes (1538): KLRG2 ZNF585B ZHX3 ZNF420 PLEKHA4 CFAP36 PIGG PALS1 JMJD1C GNAL MRC2 PDIA5 TSEN2 TMEM41B CDO1 KIAA1958 SFMBT1 DOK5 B4GALT1 NUP58 CDK14 GOLGA1 ERMP1 FDFT1 RASGRF2 SGPP1 HRH1 ARHGAP10 TRDMT1 PIK3CA MCCC2 PARD3 NAA38 BBOF1 ZNF717 SLC7A14 MICU3 MAP3K6 KLF3 ACSL3 MTARC2 KDM5C GSTM2 MMS22L ERBB4 ATF7 INHBA ESR2 RAB1A SRP54 EXTL3 MAN2C1 MORF4L1 FLYWCH1 CHPT1 SEC23A CFTR MFAP5 CNKSR2 GGA3 MAN2A1 MGAT5 ATAD1 DZIP1 OCLN MLLT3 WBP1L RMDN2 TKT LPAR1 ABI2 HEXIM1 HMBOX1 OPTN FLVCR2 UQCC1 ASAP3 TRIM22 PDS5B SYCP3 BBS9 NGF DARS1 SLC35F5 RIOK3 ITGA7 KRT19 TP63 MUC1 MYO16 SLC25A43 TNXB LANCL1 ABCC1 FBXO42 KRAS PTPN9 COL23A1 HNRNPDL HDHD2 TMT1A ULK2 TIAM2 GREB1 MCC EML4 GUCY1B1 MAPK1IP1L IAH1 TRIM5 ZNF280D PALMD HCN1 SLC2A3 ECRG4 DNAJC24 SEMA6D FBXL13 AFDN FNBP1 TMOD3 CAPS2 TRAPPC11 FAM13A SMO TTC12 LRRC75A ZMYND8 PLXND1 BBIP1 DSE ACADM TJP1 TBC1D32 NUF2 RARRES1 MRPS25 WDR35 ZNF326 COLEC12 GAB2 HLF DENND2A AKAP13 MINDY4 BNC2 EEIG2 BDKRB2 OAF PIGL RFX8 DAAM1 HNRNPL ADH5 MAP3K8 NR3C2 BICC1 BAIAP2 DNAI4 LTBR ARL17B COL11A1 KCNQ5 CSRP1 RALGPS2 ADAMTSL4 LARP4B NLGN1 MTCH1 CAAP1 CENPC MATN2 EIF2B3 CLEC1A AMT ETFA GFRA1 TSLIG1 MUSK DOP1A CMYA5 RPAP2 GAS6 POLR2A NME7 RGS6 RNF145 ANKRD44 FBXL3 PIR AMOTL1 TRIB2 MREG THBS1 BLTP1 OCRL TIMP2 UFSP2 CENPP FSD1L ARF4 CDK5RAP2 RNF38 MTFMT MYO5B BMPR1B TRMT61B DET1 HDDC2 COL4A2 PHLDB1 SRSF3 ATP6V0A1 TSHZ3 GLUD1 NUDT9 TEAD3 LTBP4 FZD3 GLT8D2 NR2F1 SEC16B ZBTB8A CDH23 SCML1 SLC30A9 TMEM266 LUM MZF1 MTSS1 ST3GAL4 ADAM17 MFSD8 EHBP1L1 ADAMTSL3 AGMO ADAMTS12 WDR73 RASSF5 LARP1 SEC22B PRKAR2B METTL16 HIPK1 ECHDC2 CNOT10 CNTN4 COMMD2 SRGAP3 ARFGEF1 DNAAF4 NCOA3 EPB41L4A DTWD2 YBX3 TRIM26 TACC2 ZFYVE9 COQ8B YIPF4 NGEF HNRNPR PTBP1 FGF14 DKK3 ZNF302 BRD1 PMPCB SRSF5 MACO1 MICAL2 CBX1 TM2D1 LIMCH1 CARF PDE1A MCTS1 FAM185A DNAJC16 GIPC1 POC5 AOPEP ANKDD1B ACOT9 DACT1 ZNF544 SBSPON KDM1A CASK FAM120C GOLGA8A PARD3B CRIPT EYS RAF1 B4GALT5 ARHGAP42 DNAJC2 CCND2 SNRPD3 MAPKAPK5 STX19 ZBTB4 PTPN13 CCDC3 RUNX1T1 SLC30A5 STX2 NDUFAF7 SNX25 WNT5B RBM4 GHR OSGIN2 SSBP3 LRIG3 PTP4A2 EIF2A RINT1 JMY COL10A1 DOCK6 SCP2 CCDC57 CYB5R3 SRA1 GOLM2 NRP2 MFSD6 HECTD4 HMGN2 XPA NR6A1 CSTPP1 SYNJ2 XRRA1 ENOX1 CPQ CEP70 SNED1 PLD1 UBE2E1 SLC12A2 THSD7B ZBTB7C SLC7A6OS ABCA3 WASHC1 MAP3K12 SBNO1 LIPA AKAP10 SNRPA1 SLC35D4 ABI3BP SGPL1 VIT VPS35L PTTG1IP PLCB4 PEAR1 KLF8 ZNF618 BHMT2 AUTS2 GTF2IRD2B REDIC1 ACACA CFAP91 VSTM4 TP53I3 PARP11 CHIC1 GATAD1 NAALAD2 SERP1 FGFR1 EGFR TMOD1 PUM1 TUBB6 FNTB JAM3 SREBF2 REPS2 PRKCI YLPM1 AHCYL2 VPS41 EMILIN3 PPHLN1 PCBP2 NACC2 MPRIP POM121C BZW1 USP14 TMEM39A ANKS1B CXCL14 CARHSP1 MXI1 MAST4 TFDP2 YPEL2 NEO1 NID1 ORC2 ITGA9 KIAA1671 PLA2R1 SLCO1B3 ECPAS OTUD4 PRDM2 FZD1 CPNE3 PARG SYCP2L LTBP3 INTS12 HDAC2 NBN SH3PXD2A LIX1L LAPTM4B UACA TCF7 GAREM1 NSF SKIC8 FARSB ZNF586 ADAM19 XPNPEP3 MORC4 AFAP1L1 LIMK2 SYNPO NEK11 ARHGAP31 FER BBS5 DCUN1D4 GTF2A1L LRIG2 CPLANE1 BTG3 NFATC2 TNS1 SDCBP GPALPP1 AFF2 KDELR2 BLTP3A TPD52 AKAP12 CYP4B1 IFT38 FOXD1 FLRT2 BBS1 EBF2 ADAMTSL2 PLET1 DCN WLS AIDA GSAP BCO2 WDR12 NUAK1 ZNF565 TMEM14B CEP164 ATP9A PIGB REEP3 FAM184A EPB41L5 SMIM7 ACCS SKAP2 NUMB MKRN2OS LRRN2 PITPNM2 FKBP9 JAG1 TBC1D9B PDE7A GPI KIAA1217 SNX4 CSNK1D RSPH3 KIF27 RNLS HMG20A HERC3 MED23 KCTD20 NARS2 ARHGEF7 CFH TSPAN14 SCMH1 ADRA1B MTMR2 PANK3 NSMF PHLDA3 N4BP2L2 FAT3 ARHGEF37 TLE2 SCGB2B2 INSR SYT2 CEP95 OGFR DHX57 LASP1 PDGFRL DLG1 SRPK2 KCNIP4 SPG21 MARCHF6 PCBP3 CDH5 TRPC1 SMAD2 ZNF84 ZC3H4 MCL1 ENPP6 TBCK DPP6 TAF1B TFG BTBD2 PAPLN DAPK1 BCL2L13 SCD5 ANPEP PLCL1 SCUBE1 CEP43 LRRIQ1 MRE11 PRKD3 B4GALT4 WASF3 FHIT CEP290 PIBF1 SDC2 SHLD2 FNBP1L RBIS PGCKA1 PRICKLE1 DNAJC10 ITGA6 EFCAB7 STK39 KIAA1614 INTS9 SUSD6 PAPSS1 MFN1 POMZP3 ARL13B KIFAP3 WDR36 ADGRG2 ZDHHC3 SH3GLB2 FOXP2 ZNF33B RIMKLB NOC3L SLC37A3 ANAPC16 SYNE1 PTCH1 CLN5 SAP30BP RASSF8 ALDH1L2 EHMT1 NFIA SIDT2 EIF4EBP2 MAP2 AFAP1 TRMT10B PODN MBNL3 NUMBL TWSG1 SAMD12 ZNF33A DIS3 PYROXD1 AP4E1 KLHL29 FUT8 DDX31 SPART RAB14 ERBB2 ARIH2 PPM1H MDFIC VWDE TNS3 MAP3K5 PTCH2 TMC6 NPEPPS PATJ GRID1 SH2B1 NUCB2 AZI2 BDH2 ACADL CRACDL ELP2 SMARCA5 CALML4 CNTLN RIC8B AP3S1 CDK5RAP1 MME MOK CAMK4 SLC3A1 PABPN1 ERGIC1 LEPR PDZRN3 PRIMPOL PDCD6IP ESYT2 ME1 RGL1 PRPS1 TNS2 PSEN1 LPIN3 CRMP1 POLR3E CCDC39 ADAMTS14 ALDH1A3 CCZ1B PARP2 FAF2 UTRN NCKAP5L MAN1A2 MYO6 APBB2 BMP3 SLC25A36 BCL2L14 FASTKD2 FAM114A1 TERF1 ARCN1 PRR12 KCNT2 SMOC2 CABLES1 TERF2IP UBA5 CYP4X1 TPD52L1 SEC31A CCND3 SHISA6 ACBD6 TRIM37 EPS15L1 PRKAR1A IQCK CLEC16A UEVLD DHX8 CAV2 KHDC1 FRMD4B TACC1 ANKDD1A SLCO2A1 ZNF213 WWOX GPC1 ACTR10 KATNBL1 LAPTM4A GKAP1 VAMP4 ARHGAP23 XPNPEP1 CNOT8 VEZT MTMR1 CLCC1 PHYKPL ASIP SEPTIN6 ATP6V1D GPD2 CTTN LRRC37A3 TES ROR1 TTC33 SUGP2 COBLL1 TGFBR2 SSBP4 PSMA3 BBS4 RBM26 GNA11 SMAD5 MARK4 PTS CD82 ARHGEF28 IRS1 EPS15 NTN1 SENP2 DMGDH TSTD2 LRRC7 ADHFE1 CA1 CA3 CD99L2 SLC38A4 AEBP2 GTF2IRD2 VWA8 LEO1 ESYT3 MED12L UFM1 USP53 FAM217A TFB1M COMMD1 THADA NNT RNH1 MTMR8 SFRP4 RAB18 YTHDC2 SIN3B GCFC2 FKBP5 MXRA7 ZNF362 TPM4 SLC25A27 FAM174B TRA2B CHIC2 PAK4 MEP1B MTA3 IFT74 B9D1 CYB5A GGA1 MTHFD1 PIGN TBC1D8 ATAD5 CD109 TSBP1 GLI1 TOR1AIP2 HERC1 THBS3 TXNDC16 MBTPS1 DUT GCLM PDCD7 SECISBP2 USP25 ANXA3 ACBD3 IGFBP6 TEF GLRX FSIP2 TYW1 CLTB ZC4H2 IL18 SLC23A2 KLF5 NAE1 SLC16A12 REN ERMARD RYK COL4A1 KHDC4 CHCHD6 FAM110B ALG9 VSIR CCNC THBS4 CHODL MAK WDR11 AFG3L2 ANKRD36B FBN2 ZNF814 ACAD11 UBAP1 ALDH3A2 TAF1D HIP1 KANK2 MRAS BCR CAND1 RAI1 PAK5 WTIP MYL12A AKR1C1 SP1 THSD4 GTF2I INTS6L DENND6A RNF144A NUP93 MEOX2 TRIM23 NHSL2 DRC9 TMEM263 KLHDC1 TMEM161B PRKG2 LRCH4 PKP2 MRPS31 SHOC1 CTNNA2 A4GALT NPHP3 POFUT3 ACKR4 XNDC1N AHDC1 OSBPL9 MYO1C GTF3C1 PRPF38B ADCY5 PRMT9 IRAK1BP1 ATF2 CTSH KTN1 KLHDC2 NPNT MFF CFAP299 RB1 CEP57 PRMT3 ZC3H6 PLEKHA2 AGK UBR1 PHACTR2 CPEB1 GALM ARGLU1 INTU NAA11 PKDCC DYNC2LI1 MYO10 SRPK1 CACNA2D3 SPDYE1 RAB30 RBMX UBE2E2 CYP4F12 FBXO22 GPATCH8 SDHD MAGED1 ZBTB46 PDXK ARK2N LCNL1 OGT TASOR KATNAL2 SYTL4 ERCC1 MAPK10 ZC3H12B RNF138 CYP1B1 MTFR1 FBXO9 MTERF4 LHCGR OGN FIBIN ITGA10 PGM3 DOCK5 TBX15 ANGEL2 PDZRN4 CCNYL1 ADH1B AKAP8L FAM20A NHSL3 ATP8A2 CLIC5 FLNB SYNC UBXN2B OXCT1 PRKCE MTMR12 FBLIM1 PARP16 RNF146 TNRC6A NOL3 ERAP1 WWC2 GLMN PIAS1 ANKRD33B UBR2 PCMTD2 B3GNT2 RIC3 AZIN2 SORT1 KIAA0825 ORMDL1 IGF2BP2 TMTC1 CTDSPL CLDN1 AFF3 PYROXD2 KPNA3 PFKP SOCS6 SEC23IP EPB41L1 SLC16A3 D2HGDH FAM20B LMAN1 ABLIM2 MIPOL1 ATP13A2 KNOP1 ITGB4 IFT25 EVI2B RASA2 UBAP1L FGL2 NMT1 DCAF6 HEATR5A NR2F2 AP3D1 LONRF2 METTL17 ANKAR APIP PLEC POM121 PEAK1 PLSCR4 NCK2 TDRD3 RGMA ZMIZ2 LRP2BP AKT2 METTL25 TMEM259 TRPA1 NOS1AP HELQ POU6F1 TMEM67 CD302 IL7 SPTBN1 RNASET2 ZNF483 GLIPR1L1 UBE3B CD164 VPS4B ZFP64 CTTNBP2 MAGI2 TADA2A NCOR2 KIAA1328 CCDC91 GLUL VDAC3 NEBL HES1 ARHGEF25 FXR1 MORF4L2 CDC16 GOLPH3L SPICE1 MCEE PHIP PRRC1 EIF4E3 PROS1 STXBP4 CEP112 SEC14L2 WDR27 TNNT2 ANKRA2 ADAM9 MOB3B AFF1 NR3C1 LYPLAL1 CAPN7 CHD3 OSGEPL1 TMEM178B TOMM70 WDR41 CCDC125 IPO11 SRPX2 TRMT11 CUL5 ITPR3 TOM1L1 USP46 MYEF2 NRF1 RPL30 PLXNB1 MXRA8 ZNF248 CCDC30 TMEM51 QTRT2 FHIP1A CATSPERE SPDYE3 ELAVL1 MISFA CWF19L1 USP8 SLC66A2 MRPL19 BCL2L1 OGFRL1 RBBP4 IFNGR1 CC2D1B NUP50 COA8 NEURL1 GPC6 CDV3 TUT4 TAF7 TRIQK USO1 ATP5MC2 PNKD LARS2 NAP1L1 HVCN1 ECHDC1 PSMA5 KIAA0319L TENM2 FREM2 USP40 ASXL3 UBTD2 ZEB1 CLOCK P2RY14 SORBS1 ANKS1A ABTB1 PDGFRA RPS6KB1 NDUFB9 AGBL4 DDX10 ARHGAP12 KPNA1 SLC71A2 LRP4 GINM1 ATF4 C1orf21 ABCA5 MECP2 PIP5K1A STXBP3 ECM2 GXYLT2 MIPEP YAP1 LMO7 LAMA4 NEURL1B LSM6 CMPK1 CFAP44 MSH3 COL8A1 ARPC2 MARK1 FGD5 INVS DNAJB6 NME9 SWAP70 LUC7L2 RAPGEF5 GAB1 CCDC146 DERA SERPINB1 EVC2 RABL2B TCEA3 FAM168B EFCAB13 DNAH14 ATP2B1 SLC35B3 SLC2A1 GIGYF1 NINL ZNF721 ZNF529 ING5 OMA1 PTPRG RAI14 TLE5 ADK OTULIN PLEKHH2 SLC36A4 RAP1B COQ4 LRRC40 CFAP69 SMG6 GPSM2 CHST12 ZNRF3 PIN4 PPP1R12B PHF2 MYL12B THOC2 CHUK SGMS2 CLASP1 ENO4 SLC66A3 PTGDS SREK1IP1 SORCS2 MAN1C1 CDH11 CTNNB1 TTLL5 PROSER2 CCDC66 ADGRD1 AZIN1 PRKN NCKAP1 PLCL2 TCAIM HERPUD1 INTS6 GLP1R CHD9 ANGPTL1 LRP1 PABIR3 SLC26A5 ZNF423 TMEM168 PSD3 TCTN3 DNAJC9 SPRED2 EXOSC3 GLO1 HHAT TSPAN4 ENSA ALKBH1 ITM2B TBC1D19 RAPH1 ANAPC10 TCEAL4 ITGB3BP PTCHD4 NUP107 CEBPZ RARS1 SMARCAD1 SLC71A1 PRKAA2 COX15 NAA60 ZNF789 NR2C1 FBXO21 EML1 ZC3H7B CDKL3 PCSK7 P4HA3 ATXN2 TBC1D23 EIF4A2 STX6 EPN2 SRSF1 TMEM184C TMEFF2 CEP128 PRORP ZNF862 CDC42EP3 USP45 OMD KCTD9 EEF1AKMT2 SLC29A1 ARL10 CCPG1 PVR ZNF346 SACM1L MBOAT1 PRMT7 KANSL1L FARP2 SRRM2 BCLAF3 GMDS DCUN1D5 SPTLC2 ANKH ZNF76 DNAH9 PAM16 IFT122 CTIF RUFY1 USP54 NCBP1 ITGBL1 SUPT20H ADIRF NFATC1 KLHL27 MPHOSPH9 NOPCHAP1 COPG2 CALCOCO1 RANBP17 SLMAP DPYSL2 MKLN1 ZNF207 TRIT1 ABLIM3 TSPYL2 BEX3 RPL7L1 TSPAN11 ATAD2B AFMID SLC6A1 STXBP6 FBXL17 STAT2 HIF3A ELOVL5 SMARCA1 CAST GABPB2 NHS SEC63 RPS6KA2 ZNF790 IBTK CLMP VPS29 CFDP1 LPAR6 DPH6 NOS1 PTPN5 NAIP ALG13 PAWR OGDH GDPD5 CLTCL1 WASL NISCH VAT1L ITPKC IGF2R STX7 NECTIN2 PILRB PLCG1 TRIM13 COG7 PRELP RBKS SEMA5B AQP11 SOX13 CHD6 SLC7A6 TAOK3 CEP104 MTG2 PDXDC1 DAPK2 IMMP1L EFCAB6 SLC35A1 EPDR1 ZNF605 SYT1 PRKX RAPGEF2 ATP7A PTPN14 EFNA5 CDK13 PAK3 CDC14A NMD3 ZNF592 TTC19 MKRN1 GOLGA8B TCAF1 GOLIM4 DOCK9 VPS54 SEMA3D NPEPL1 NT5DC1 MLH3 ABO DHRS12 AREL1 DLEU7 MRNIP FBXO38 ETFDH CCDC122 OSBPL3 JAM2 TAF15 ADCY2 TGFBI ISYNA1 GPC3 PXN KLF7 SPPL2A ETV1 ZC3H11A GLI2 GRIPAP1 NGFR TCTN1 SLC25A17 PLAC9 TIAL1 PAFAH1B2 SMAP1 SLC22A3 ARMC9 C1RL SREBF1 EBPL ANXA2 KLHDC10 PARVA EZR SEC31B LDAH EFHC1 COL16A1 NAB1 TPK1 RPP30 OMG ECI2 AKAP8 DHX30 HNRNPLL DHX9 PACRGL AKAP11 NEK9 PIK3R1 RAD23B C6orf89 RTTN MTCH2 GSTCD NFATC3 CEMIP DUOX1 HAGH CWC22 SRP19 DIO1 STK38 ICA1L TPCN1 MIGA1 CLDN11 KANK1 SEMA3C CYTH3 PTGR1 PMM2 CHRDL1 ATG2B DDHD1 KLHL42 RPRD2 LRP6 IL1RAP WARS2 COX11 RNF170 RAD50 ENOSF1 FANCC STT3B MKNK1 SYNE2 ANXA11 TMPO PRDM5 RBM4B DROSHA EXOSC7 CLK1 MAX CEBPZOS SEC24D SNAP23 CIBAR1 CCDC18 SNRK NALCN KIZ CEP295 ZNF519 EFNB1 TET1 PLCD4 CPHXL2 HSD11B1 HACD3 NXN DCDC2C FAM117B UQCC5 L3MBTL3 BMPR1A NRP1 CYP4Z1 RABGAP1L FAAH DDIT4 NPHP1 DONSON ERCC6L2 KLF12
Column: 41467_2025_62964_MOESM5_ESM.xlsx-periC1-gene

Genes (1617): IGF2R CHRDL1 LDAH NISCH AKAP13 KDM5D EIF4A2 DOCK5 BICRAL LAPTM4A TAF1B ASXL3 AFDN GOLGA8B RBM25 TNRC6A CHUK USO1 TASP1 ZBTB7C SEPTIN6 BEX3 BRD1 BLTP1 SMARCA5 PLEKHM3 WNT9A DVL3 NUP50 CYP4X1 CCDC146 DLEU7 DHRSX CCND3 AKAP9 DCN NUMBL GTF2IRD1 GPATCH8 D2HGDH ZNF264 MFSD11 PBX4 CRLS1 CCDC14 CHD3 NAA60 CUL4A KCTD9 THSD4 MSN SLC38A9 NPNT AEBP2 EOGT ECHDC2 MATN2 CRIM1 PIP5K1A PTPRG FZD1 GNRH1 HEG1 TADA2A NMD3 CCSER2 SLC25A24 MYH9 UBE2E2 NDUFAF7 TMEM51 NEK11 ARHGAP23 CTDSPL CCDC30 PLCD3 SNTB2 SMOC2 MRTFA SLC71A2 METTL25 ARHGAP10 MARK1 RBM4 UBE2D2 RSPO3 UTRN FHIP1A ORC2 TACC2 AKAP10 FOXC1 LASP1 MXI1 CCDC57 SPATA7 TRIM37 STX6 PRPS2 KANSL1L PAFAH1B2 PTGDS ZNF717 PXDN SQOR NTN1 CLEC16A CHIC2 PRKAA2 MPZL1 DDI2 FBLIM1 FKBP9 ITPR3 RNF217 TSPAN14 METTL6 ARHGEF37 SCP2 STEAP4 MYO18A RASSF8 PARP16 PIAS1 PHF20L1 PDGFRA DNAJC10 TMEM94 GIGYF1 OCLN SMS CA3 GHR KTN1 STAT2 LRP6 POLR3A BBS4 ADAMTS3 EHMT1 NIBAN2 HS6ST1 PRORP SKI BCL2L1 UBR1 THBS4 TSPYL2 EEIG2 DDX31 PRH1 CTPS1 WDR6 INSR KIAA0825 SLC22A15 CLEC12A TXNRD1 SREBF1 MFN1 RAB30 KIF13A TRIM22 ZNF10 CFAP70 LAPTM4B HEATR5A MLLT3 TMTC1 CTTN PAXX ACAD11 DCAF6 ADAMTS10 HSD11B1 ZNF248 HERC1 GALM SEC31A CEP89 TSHZ3 GREB1 DGCR2 ARMC9 PHRF1 HELZ ZMYM4 KLHL42 NUMB WASL NID2 TMEM266 SRRM2 EXOSC7 SKIL TPM4 CDH23 PRKCE ITGB4 EFR3A CEP164 DUT IFT38 RUNX1T1 CSTPP1 NR2C1 PPHLN1 SPTLC2 SREBF2 KATNAL2 AFMID TLE5 DPYSL3 MTFR1 SCML1 RHOBTB1 HNRNPLL PROS1 MACROD2 OXCT1 YBX3 NTN4 ST3GAL4 RYBP FBXO42 EPN2 EEF2K SYT1 FGFR1 TRIT1 MRPS25 RFTN1 C8orf34 KLHL27 VSIR FBXL17 PIK3R1 NINL KMT2B PER2 PLEC PRKCI ARIH2 OSGIN2 RAF1 PDXK SORCS2 VWA8 RNF121 KCNMA1 SMARCAD1 SNX21 UBE2E1 CALD1 ICA1L MRAS IL1RAP CTNNB1 ELOVL5 B3GLCT ADRA1B GCLC DDX10 IGF2BP2 JMY TIAM2 SLC23A2 NECTIN2 ARPC5 KNOP1 PDS5A ELP2 SLC2A3 MAN1C1 HIP1 GLI1 GTF3C1 CLEC1A GPC1 GFOD1 GNA11 HERC3 PLXNB2 DDIT4 POLR2A SLC16A12 PAPSS1 PDGFD CDC42EP3 DAZAP1 HNRNPL NHS ZER1 LDLR DNAH14 CFI SF3A3 ADAMTSL2 AFF2 NDUFAF5 EXOSC10 UCK2 VAMP4 DNAAF4 CA13 FBXO17 RGS6 EIF4E3 AFF3 CDC14A PPP2R1A ATP6V1A RNF138 TSLIG1 PRDM2 BCL2L13 MXRA8 GCN1 CD55 FAS PNISR PARD3 STARD8 JAM3 PTBP1 HACD2 YTHDC2 ATP13A3 DPH6 SYCP2L NPEPL1 KLHDC4 FAM117B SUN1 COL1A1 ILRUN GRIA1 NCOA3 GDPD5 C1orf21 CABIN1 FRMD4B PARP6 TBC1D9B SHISA6 ARFGAP1 ARFGEF1 ARHGEF17 ADAM9 GTF2IRD2 ACADL ITGBL1 CEP95 NDFIP2 NOTCH2 IFT57 NAT10 MTMR1 PTPRF ZYG11B BBS9 UBR5 SLC35H1 HERC6 COL4A2 ARL10 ZMIZ2 RIMKLB PATJ RNF38 SFRP4 ATP8A2 SH2B1 LHCGR L3MBTL3 MARK4 OPTN ANPEP KIF27 ZNF331 RABGEF1 PDE7A TIMP2 ZNF84 PCOLCE CDH11 AMOTL1 AKAP8 ASAH1 MVP INPP5B MDN1 CDK14 RBKS COL12A1 AKAP12 SLCO2A1 PLEKHA1 DNAJB6 GAB2 TES ABO SLC17A5 PAK1 PIBF1 ANKDD1A RDH5 NBEAL1 ZNF91 EPHB2 GLUD1 CYP4F12 AFG3L2 IFT122 SIRAL2 NID1 ASAP3 EIF2B3 LONRF2 SLC36A4 SIN3B UQCC1 MAP3K8 KDR SLC22A5 GRID1 HDAC5 DOT1L ECPAS OSBPL1A IBTK PTCD3 LIPA ZNF814 TCTN3 DDX39B SSBP3 SNX7 TM2D1 PALLD ECM2 SEC31B TJP1 IL34 ATXN2 B3GNT2 ITGA7 TRMT11 MTMR12 PKNOX1 POLR3E SVEP1 RALA TENM2 MTSS1 TOM1L1 ZNF609 MTMR8 CEP295NL MGLL TBCK AFAP1L1 TTLL5 WDR27 RREB1 MORF4L2 ZNF586 SCAPER PPP1R15A KHDC4 TEAD1 CATSPERE ZDHHC3 TCEA3 TANGO6 CDC16 GSTCD SCUBE1 GLIPR1L1 HPS5 TNFRSF1A ANKFN1 ERBB4 SNRNP70 FUT8 GPC6 CHODL FSTL1 COQ4 CCDC122 TSPAN4 CHD9 MUSK CDC50A HOXC4 CAST ITGA9 RAB12 IKZF2 SMARCC2 RBM26 ZC3H11A MAEA DOCK6 ABI3BP PYGO1 CD109 OCRL CEP135 PTP4A2 NPHP1 PLA2R1 LEPR CFH SMG6 PPP1R12B FIBIN ABTB1 PRKAR2A STON1 BZW1 INPPL1 ABI2 EFCAB7 KIFAP3 DPYSL2 ADAMTS14 VKORC1L1 PTCH2 COL16A1 GRIPAP1 MTMR2 PTS RARB CDK5RAP2 EFNB1 ATXN1 ECHDC1 SHOX2 ARHGAP28 ADCY3 TMEM232 RAI1 ARPC2 CNKSR2 NUP35 BMP3 MEOX2 LRRN2 CIRBP CLCC1 TEAD3 PDGFRL TIMM23 SERPING1 DDAH1 ZFHX4 ZNF552 GULP1 NHSL3 GOLGA3 SEMA3C FAM174B GRK5 HLF INTS9 MOB3B RABGAP1 KCTD20 MYLK SSBP4 PEAK1 CAV2 TOGARAM2 ADK FSD1L USP9Y HDLBP DNAJC16 TPGS2 EFCAB6 ZNF346 OXR1 ALDH1L2 ZNF423 CDK13 FBXO21 TGFB2 VPS41 FBXO7 SLC30A9 DCAKD DIS3 CFAP69 UBTD2 ACOT9 KLHDC10 CCDC125 PKDCC TRIM29 PAFAH1B1 ATF1 MICU3 PROSER2 NPR3 BHMT2 ZC4H2 CEP43 TNXB NGFR CAPZB DERA UACA RAI14 LTBP1 THBS3 PDZRN4 PLEKHA4 SYNPO2 DZIP1 SLC25A36 UBE3B ADAMTSL3 ENOSF1 DCDC2C EBF2 SKIC8 COBLL1 SAP30BP NOC3L DZIP1L ADCY2 ENPP6 TNC CTTNBP2 ST7L PLSCR4 SGMS2 ZNRF1 GOLM2 ZBTB16 EZR NCOR2 FHL2 LRP2BP CYP27A1 EPB41L5 GPATCH2 CCDC91 VPS54 AP3S2 B4GALT4 NALCN SMARCA1 RBMX WLS EFNA5 MYL12B PMM2 FNIP2 USP8 RUNX1 GREB1L PHLDA3 MILR1 SLC66A2 ITGA10 LRRC37A3 C1RL TSPAN11 CFAP44 KIRREL1 ADAM17 TCEAL4 MDFIC MTCH2 GLI2 ATAD2B RAD50 VSTM4 SF3B1 ANKRD33B NPEPPS DHX30 LTBP3 SPICE1 ANGPTL7 RAD23B STT3B HES1 ALG8 CHCHD6 PTPN13 SCMH1 SRSF11 PRELP MTERF1 ITGB5 SUGCT BOC MMS22L TENM1 CYP20A1 PDLIM5 ZBTB4 NT5DC1 HS3ST5 MORC4 ARCN1 PGM3 THOC2 DOK5 PHLPP1 TBC1D19 WASF3 ELAVL1 PCSK7 TNNT2 TAF7 TUT4 SPOCK1 ACTN4 B4GALT5 URB1 SPPL2A GCLM CFAP91 TAOK3 ZNF266 SUSD6 FARP2 GAS6 NLN CAV1 POU6F2 SLC4A4 CYP1B1 PHF2 B4GALT1 COX11 FHIT LUC7L2 LARP4 IMMP1L PALM SYNPO BRD4 STMP1 PIP5K1B GTF2IRD2B NR2F2 CEP104 PKD2 STK38 DMGDH ANKRD36B AKAP11 KLF8 TRIB2 BDKRB2 TBC1D2 TRAF5 FAT3 SLC7A6 FANCC VEZT TMC6 KLHL29 TRAM1 SIDT2 PIGG FUBP3 ZC3H7B SDHD TERF2IP NPHP3 LRRC49 KIAA1958 PTPN21 LRCH4 HIGD1A ABCC1 NHSL2 CASK CCNL1 GIPC1 GGNBP2 MOXD1 DLEC1 HIF3A MYO16 PIK3CA GMDS MB21D2 ZFAND5 PAK3 LIMK2 NR3C1 MAN1A2 TUBB6 RHOQ PKP4 ACBD3 SEC24D TNS3 TRIM26 AP4E1 TRIQK GSTM2 COPG2 OMA1 HERPUD1 UBXN2B TET1 SLC25A43 DYNC2LI1 ST8SIA4 MYO10 SFSWAP PSMA5 SPART ERGIC1 PHACTR2 NDUFB9 PPARGC1A LIMA1 ZBTB8A MAP2 WSCD2 BTLA TGFBI TATDN1 GOLGA8A EHD2 SLC35D4 NSD1 FAM168B MAN2C1 ZNF862 PTCHD4 MDC1 ATL3 MME GLUL CORO1C MYL12A ANAPC4 ATF4 NME7 MED13 KRT19 PKM REEP3 LANCL2 PER1 HMGCS1 PDE1A NUP93 ARHGEF25 CAPS2 ARHGAP42 YPEL2 HECTD4 NOX4 FBXW4 C2CD2 AKT2 CNN2 LETMD1 NUP58 POLR1A APBB2 FBXO22 TSEN2 CCN1 SSH1 DARS1 ARRB1 ADAM19 LTBR XNDC1N PXN ANXA3 SYNE2 TP53I3 NARS2 AHCYL2 SMARCB1 CMPK1 CD99L2 VPS35L RSPH3 GPRC5B ELMOD2 CGNL1 SLC37A3 SFMBT1 GOLPH3L WDTC1 HNRNPR NT5E SOX4 KIAA1671 CLIP4 FAM120C HMG20A COQ8B PLCB4 APC CARHSP1 COLQ MSRB3 KLHDC1 MFAP5 SNX1 SAMD12 ATP9A BAIAP2 MTERF2 CYP4B1 ZNF587B SEC16B WDR11 SORT1 PACRGL CDK6 RAPGEF2 SLC8B1 NEO1 ADAMTSL4 ITGA1 ZSCAN5A ABL2 RAB18 AK5 WARS2 AMBRA1 AGL MED23 IRAK1BP1 SWAP70 VCL PLA2G6 FAM120B TKT ATXN10 B9D1 PABPN1 ZHX3 RAB1A SEC24A NFATC3 CALCOCO1 CARF INTU MORF4L1 LTBP2 ATP10A AQP1 PLCL2 UBL3 MAN2A1 KIF5B TMOD1 MBOAT1 FOXD1 WWOX TMOD3 DAPK2 JMJD1C NGEF OAF ANKRD44 MAGI2 TLE2 NBN WASHC1 ULK2 COA8 NUMA1 AUTS2 COA1 PKP2 STX19 GNAL LPAR1 WBP1L LRRC41 CCN2 GATAD1 CPNE1 RANBP17 SDC2 PRRC1 SP1 ADAM33 GTF2A1L PRR12 AASS PARVA PML OSBPL9 CDIN1 STXBP6 SLC22A3 IGF2 TTC39B ADCY5 FLNB BTBD2 NLGN1 ZFR SLC25A17 ECI2 A4GALT RFX8 RBM6 DVL1 BMPR1A FGF7 STXBP3 SOS2 DNAH9 CYBRD1 PFKP TP63 PPL PLEKHA2 TPM1 CLK1 CDC14B ARMCX4 OMD ARL13B TMF1 HEPH COLGALT1 AFF1 CARMIL1 SUPT20H DSE CDKL3 TBC1D12 PRPF38B EFHC1 ENSA FAM20A DKK2 ANKLE2 RARS1 ATP8B2 MACO1 FBXO38 PIGL COMMD1 ATP7A FASTKD2 EML4 N4BP2 SAFB2 CLEC3B PHLDB1 ZDHHC7 CYB5R3 HRH1 DNAJC11 TPD52L1 NOPCHAP1 ZNF483 RIOK3 MXRA7 EPB41L4A ROR1 NOS1AP STX2 PITPNM2 KDM1A AGMO PHLDB2 ITPKC FLVCR2 CYP4Z1 ALKBH1 PVR CCNYL1 ZC3H4 IRS1 RUFY1 DTWD2 STING1 KDELR2 ROCK1 NAPA PAM16 LPIN3 ALG13 TAF15 FBXL2 CDADC1 AUH SHLD2 SDCBP SH3GLB2 LAMA5 ZNF33A ZNF721 LRTM1 FLRT2 GAREM1 SNX9 PYROXD2 SNX6 TMEM67 TMEM230 DAPK3 SEC63 STXBP4 CCDC92 ZNF551 KCNJ16 ZNRF3 COL8A1 EPDR1 ELAPOR2 NAA38 RASSF5 NR4A1 AFAP1 DHX57 RGL1 NUCB2 SORBS1 LARS2 GGA3 KIAA1217 ISYNA1 GPR135 CACNA1D SYNJ2 EPB41L1 PLCD4 CLIP1 RERG CLTCL1 COL1A2 ZNF420 MTFMT LUZP1 SUGP2 TFB1M SLCO1B3 DNAJB12 YARS1 MREG ALDH3A2 LEMD2 TXNL4A METTL2B LRP1 MROH8 ACCS ADHFE1 ANXA2 PUM1 AGPAT4 MKRN2OS FAF2 RARRES1 SMAD3 XPNPEP1 HIPK1 FGL2 ARHGEF28 NAE1 MOK PDLIM1 CLTB FGGY ZNF585B ZNF592 CLEC2D IGFBP6 PDCD6IP FRAS1 LRRIQ1 EEF1AKMT2 CEP290 NCKAP5L SFPQ PILRB ACOX3 SLC38A2 ACACB CCND2 ACVR1 GTF2H1 SBNO1 CFAP299 TEF DYNC2H1 TSPAN18 FAM20B STK17B POFUT3 RFX2 TEX9 RPS6KA2 SMPD4 FAAH FOXO3 BCLAF3 CLDN1 ETFA ZFYVE9 YTHDF2 SAMD4A DROSHA PPP2CB FBXL3 ENO4 SLC25A27 PRMT7 SZRD1 CABLES1 PARP11 CBLB ATP6V0A1 LACTB RABL2B PARN LAMA4 SRGAP3 ERMARD CPLANE1 SNX25 SCARA3 BTG3 ADGRD1 GOLIM4 DDX42 ZNF519 RASGRF2 CNOT10 PSD3 AREL1 NEGR1 ZFP64 NIT2 BNC2 KANK2 MARCHF6 SCD5 CDK5RAP3 TNPO2 MAP3K5 GGA1 RNF144A EPG5 ZMPSTE24 FOXK1 CNTLN F3 KIAA0753 MINDY4 DTX4 KPNA6 CTNNA2 CDV3 PTGFR STXBP5 TMT1A NPTN RAP1B TRPC1 MTG2 INTS6 BPNT2 SEMA6D CNOT12 CAPN12 ZNF362 DAPK1 DOCK9 NACC2 AKR1C1 NEBL MTA3 GSTA4 NR6A1 HIVEP3 RTTN ARL17B OGDH EEIG1 KANSL3 XKR6 VAC14 SPIDR ITGA6 DNAH7 MKLN1 AP3D1 SMARCA4 TMEM259 MTOR MEP1B RAI2 RAB11FIP3 PLXNA4 SAMD3 HELQ FNBP1 SOX13 NUAK1 HCN1 TNKS2 GKAP1 SLC2A1 TACC1 RBMS2 OGFR XXYLT1 CBX1 SEMA3D LIX1L CA1 UBAP1L WWC2 GLG1 ADAMTS2 PTPN14 CACNA2D3 ARK2N RAB23 PPP6R2 PKD1 DACT1 WDR35 SENP2 MICAL2 IFT74 ACAP3 SHTN1 UBXN4 FLNA PDLIM7 TCAIM PDCD7 LRIG3 KLF9 EP300 PRKD3 TRPM7 CLIC5 PLEKHH2 RGMA PRKRIP1 MYO5B CLASRP EPS15L1 IL18 IQCK ITGA3 NEK9 GLMN ANKS3 EML1 PSEN1 TMEM263 NR2F1 MIPEP ZC3H7A FOXP2 MMP28 CCDC148 STX7 MCL1 CD99 OGFRL1 ZEB1 H6PD SLMAP AOPEP GLT8D2 KLF13 MYO1C MRC2 MPRIP RIN2 UFSP2 LAMB2 EVC2 SRPK1 USP25 MAGED1 PRICKLE1 SPECC1 SGPL1 RIC3 THBS1 CYTH3 PARD3B CEP112 LDLRAP1 AKAP8L FLYWCH1 CCDC144A TENT4A GRID2 LTBP4 ACOT11 SCARF2 PTPRQ PCBP2 CAPN7 DENND6A PAK4 FTO PTPN9 FREM2 CTIF MAPK1IP1L OGT BBOF1 KLRG2 APIP SNX4 MCEE FYCO1 SMAD6 POM121C COL11A1 TRDMT1 RALGAPA1 MUC1 ANAPC16 ABLIM2 PODN DCP1A ERCC1 ZNF274 TDRD3 TNS1 BBS7 FAM114A1 ARHGEF7 ZZZ3 RNPEP HMBOX1 SRSF3 SLC7A6OS FKBP5 TSTD2 AGBL4 CSRP1 STK33 CHD2 ADIRF NCKAP1 CDC27 GXYLT2 MSH3 NFATC1 SEC16A SLC2A13 OLFML2A COL23A1 NSMF EIF4EBP2 TMEM200A NNMT ANXA11 ADH1B HECW1 SEMA4D SLC29A1 ABTB2 IFT25 PLXNB1 BBS5 RINT1 PEAR1 LURAP1L TAGLN LMO7 NEXN TRMT61B OXNAD1 GABPB2 PIR SLC7A14 TTC12 ANKS6 MNAT1 PAN2 ZC2HC1A PAPLN USP53 ERI3 ABCA3 ACACA LARP1 CYB5A VAT1L HDAC2 TGFBR2 ZNF76 MTARC2 BBS1 NFIA CCDC3 SOCS6 TWSG1 TSBP1 CFDP1 PAWR CPO NOL3 PCMTD2 MAML2 CLMP VPS50 ANKS1B CDH5 COL5A2 TXNDC16 PLAGL1 COL4A1 KLF7 SERPINB1 DLG1 NSD2 CPT1A ACTN1 ZC3H6 YLPM1 TFG MAP3K6 THSD7B GTF2I MZF1 FER RPTOR CPQ XPNPEP3 HDDC2 RRBP1 PPM1H RRP1B ZNF783 CPEB1 NAALAD2 PLEKHA6 ZNF605 DHRS3 MYEF2 NOS1 DMTF1 ZBTB46 TMEM14B ZNF562 EPS15 NEURL1B SBSPON RAPH1 AMOTL2 BCO2 LRRC42 LARP4B HECTD2 THBS2 CSNK1D ZNF33B ENPP1 AZIN2 ENOX1 PM20D2 PALMD EDNRA BMPR1B MAPK10 ZC3H12B ZNF618 TCTN1 ATG2B TTC13 DDHD1 RPAP2 TIPARP DCUN1D4 TOR1AIP2 RNLS DNAI4 GAB1 KLF5 CXCL14 CHST12 CLDN11 ETFDH PCNT CTSH MGAT5 CNTN4 SYNE1 USP40 ARF4 DKK3 LONRF3 TBX15 NUP107 KLHL22 CRACDL UBAP1 DHRS12 PTTG1IP SEMA5B GPI
Column: 41467_2025_62964_MOESM5_ESM.xlsx-periC2-gene

Paper: PMC12375038 (part 3 of 17)
